Paper: PMC7422783
Gene lists read by software from the paper's tables and supplementary files (Rummagene). Names were converted to human gene symbols, whatever the organism studied; row order is not kept.

Column: tvst-9-8-30_s001.docx-0-Locus_name
Caption: Sofia briefly presented the highlights of her full landscape report of RDH12 RDs (see **Supplementary Material**)  Supplement 1
Genes (16): AIPL1 CEP290 CRB1 CRX GUCY2D IMPDH1 KCNJ13 LCA5 LRAT NMNAT1 RD3 RDH12 RPE65 RPGRIP1 SPATA7 TULP1

Column: tvst-9-8-30_s001.docx-0-Gene
Caption: Sofia briefly presented the highlights of her full landscape report of RDH12 RDs (see **Supplementary Material**)  Supplement 1
Genes (22): AIPL1 ALMS1 CABP4 CEP290 CRB1 CRX DTHD1 GDF6 GUCY2D IFT140 IFT38 IMPDH1 KCNJ13 LCA5 LRAT OTX2 RD3 RDH12 RPE65 RPGRIP1 SPATA7 TULP1

Column: tvst-9-8-30_s001.docx-1-Gene
Caption: Sofia briefly presented the highlights of her full landscape report of RDH12 RDs (see **Supplementary Material**)  Supplement 1
Genes (5): ABCA4 LRAT RDH12 RGR RPE65
